Source: Rummagene, which extracts columns of genes from supplementary tables. Genes are given as human symbols even where the study used another organism, and not in the table's order.

Genes (240): SEL1L, CORO6, LOC122526780, ZNF407, THUMPD1, CDH22, ZNF285, GRIK4, BLCAP, PTGR3, ALG12, NDUFA9, WASF3, FBXL19, ASB12, ZNF541, RNF121, ADAMTS8, GID8, MARS1, RAB3A, PCNT, DNASE1L1, ACAD8, BTBD1, KLHDC4, MZT1, TRPC5, DRICH1, PROSER3, PNPLA3, AHSA1, LGMN, MAFG, GPR68, LOC102724594, ZNF649, RUSF1, SEPTIN6, POLRMT, ZNF563, ZNF385C, RPRML, DENND6B, SGCG, RDH13, CHGB, CCT8, ATRN, ZBTB7A, TMEM185A, NDRG3, DEDD2, GCAT, NIPA2, JPT1, FBXO34, ATL1, C2CD2L, ALG8, EIF4ENIF1, FSCN2, HROB, SNRPN, PI4KA, NSMCE3, EEF2, SYNDIG1L, SNAP29, ZFP1, MAPRE2, PTGES3, INPP5F, MPHOSPH8, ZNF574, CLCN7, STIM1, TDRD9, ZDHHC24, FHOD3, CSTF1, RHOF, SEMA6B, WSCD2, CAMKK2, PIP4P1, FAAH2, DUS1L, UBE2G1, TOP6BL, GNAZ, CSNK1D, TANGO2, WNT10B, MTFMT, P3H3, NOS2, ADARB1, KREMEN2, NLRP2, EID2B, FBXL16, ZNF28, MRPL10, DESI1, NDN, YEATS4, ESCO1, PIP4K2B, CLPTM1, RIOX1, LIG3, EEF2K, GLS2, GALR1, CMAS, PRNP, SSTR3, BLOC1S3, MCAT, AARS1, FEN1, CPEB1, USP22, HS3ST3B1, GABRG3, FBXW8, ASGR1, LPIN2, DRP2, MGAT3, SCAMP5, KRT18, FAM117A, RCCD1, INO80C, PCDH20, KCNC3, KLHL22, SHANK2, NOTUM, POLR2E, DMXL2, R3HDM4, RUNDC1, ESRRB, SLITRK5, AKAP1, LENG9, CASK, KREMEN1, MYBBP1A, ZFP64, CIC, SIPA1L3, NUDT10, ZNF667, MMD, DDX24, COQ6, PTCHD1, AIRE, CHTF8, ALOX12B, CYP24A1, TP53AIP1, NDUFAF5, ARHGAP36, STK26, NEXMIF, HSD11B1L, PSMD12, KIF23, CDK5R1, ZNF213, SLC26A11, LPCAT4, NAPB, FLOT2, ZNF628, GSE1, DENND5B, AKAIN1, TVP23A, ZNF774, PKIG, ECSIT, ZNF562, JSRP1, CCDC86, MED26, ATP2A3, CA10, RGS6, INSM2, PRPF19, MPP3, NXPH3, ZNF530, TM9SF2, TMX4, MAPK3, CPNE7, YARS2, CDH2, ORC6, SCARF2, CA12, AR, MPP1, TBCEL, TTC9, DGKH, DGCR2, MEGF8, TMEM38A, ZCCHC18, RIMBP2, GPRASP2, OCEL1, AFG2B, CILP, GSS, MAGIX, SDR9C7, ADNP, NFE2L1, CDH3, SLC8A2, CORO7, MMP24OS, TRIM37, MAGED1, OBI1, CEP76, BCL7A, SLC35E4, CHRNA5, ENDOV, CHAMP1
Column: elife-70779-fig8-data2.xlsx-Raw_enrichment_results-Unnamed_866
Caption: of the adjusted p-value of each term. See also Figure 8—source data 1 and **Figure 8—source data 2**  Enrichment results of the genes in the consensus module (colored ‘turquoise’)

Genes (240): SPNS2, SNAP29, NDFIP2, NPTX1, TMEM132A, TANGO6, TOM1L1, RIMS4, PRC1, MIEF1, CHRNA4, KAT7, CHGA, ZCCHC12, UNC45A, EPX, EXOC3L2, SC5D, CPAP, ARSG, MPP2, MAMLD1, AKAP11, HINFP, NPHS1, GEMIN7, CTXN2, ST8SIA1, KCNG2, SNURF, ZNF134, SLC23A2, BRCC3, FLRT3, ALOX15, NLK, MLLT1, NOTUM, KLF5, PDE2A, FANCA, GPRASP3, SYP, GDPD1, IRF2BPL, UPF3B, CREB3L3, UBE2G1, MOV10L1, CTU2, MAPK8IP3, CCDC88C, UBL4A, ARHGDIA, LTBP2, EPB41L3, TM6SF1, ZBTB7A, KPTN, BABAM1, REXO5, STK26, SYT12, TTLL12, LIN52, PDCD7, LASP1, ACOT4, FAM209B, SIN3B, CCDC188, DPF1, GPC3, STX1B, MAP3K9, KCNJ12, ATRX, PDE4C, SLC7A4, BRMS1L, PRIM1, MAGED4B, SLC6A4, CHRNA3, ZSWIM9, PISD, TIMM8A, PPP4R4, SCARB1, TUBGCP5, HDIP1, BCL7A, KCNG1, CBARP, NALCN, FASN, FRMPD3, AP3B2, ZNF526, TMEM179, IL17RA, ZNF468, OPCML, UTP4, DDN, TTC19, ZNF441, KLHL33, ENTREP2, PAFAH1B3, ALOXE3, NIN, FLRT2, CDYL2, TBCEL, MED31, FBXO22, OSBP2, TMEM38A, NALF2, SLC39A6, VAT1, FAM171A2, ZNF286A, INO80C, SULF2, DHPS, COL6A1, MMP24, CABIN1, USP35, AMER1, C16orf95, HACD3, RAC3, SAMM50, RDH13, PKMYT1, ADISSP, AMN1, ZNF180, ZFP28, SLC35F4, LRRC49, PYGB, NLRP2, SBF1, SLC66A2, DHRS13, VSTM2L, INCENP, VPREB3, SART3, PRPF19, OR2C1, ASIC2, TRMT6, SLC9A7, ZNF615, MMP24OS, PSPC1, KIF5A, LINGO3, GABRB3, PTGES3, GGA3, NPEPPS, PPP2R1A, GARIN5A, PAK5, PNPO, ZNF48, SPRYD3, RBM11, CDC25B, B3GNT4, CYP24A1, KCNA1, B4GALT6, PRDM10, TACC2, SPOP, AP1B1, CELF4, RBFA, DCAF4, POLR3E, CHRNA7, PI4KA, ANKRD54, GSPT2, RMI2, GLB1L3, TSPAN7, DNAJA3, KRABD5, URB1, KRTAP5-7, SEL1L, TESC, SEPTIN5, HERC1, SEH1L, AKAIN1, VAC14, FGF22, TAC3, PKP2, RRM1, EPS8L1, KCNH4, GPR12, GJD2, CCDC106, ELFN2, RAE1, CNFN, KISS1R, LEO1, CACNA1H, RMC1, CTSF, HS6ST3, NOG, KCNMB4, MMP17, KLHL1, RNF34, RAD51D, GNB3, YBX2, PIN1, SUPT16H, MAP3K10, TIPE1, CFAP410, GSK3A, SRC, SREBF2, FOXK2
Column: elife-70779-fig8-data2.xlsx-Raw_enrichment_results-Unnamed_867
Caption: of the adjusted p-value of each term. See also Figure 8—source data 1 and **Figure 8—source data 2**  Enrichment results of the genes in the consensus module (colored ‘turquoise’)

Genes (236): MMP24, PHOSPHO1, TRPM2, C2CD5, POLR2E, MARK4, B3GNT4, TSPOAP1, ARMCX1, GABRB3, PLXDC1, PCNT, MAFG, PDXP, CCDC87, INTS5, PPP1R37, KCNQ2, KCNB1, SSTR1, TMEM200C, TTI1, ARHGEF17, SORL1, CSNK1G1, ELL, CENPN, NRIP1, ULK1, ZNF668, ARL4D, ATP6V0A1, USP5, RIT2, SMIM17, ZNF551, UCHL3, TMEM132E, KCNA5, SIN3B, THOC5, CEP170B, C17orf100, SLC25A23, DUS1L, KCNJ14, G6PC3, PRIM1, TMEM121B, CDC25B, USP11, TSC22D3, TTC8, PIP4P1, ATP9A, FLRT2, PNMA1, CBLN4, CD99L2, UQCC1, ENOX1, VPS26B, PANX2, RTL8B, GRB2, NIP7, RCCD1, TOMM34, NOS2, NSMCE3, SLITRK1, CHGA, TMX4, YWHAH, RBFA, VPS33A, PPP1R12C, VAMP2, SLC9A7, TMEM132B, SKA3, XKR7, EIF4ENIF1, ARMH4, KIF21A, RTBDN, PGK1, TCP10L, EPB41L3, USP12, SEZ6, RNMT, ASPDH, MEIOC, P2RX6, DACH1, RTL5, TINCR, LDAF1, ABHD12B, CLDN6, DGKE, TPSB2, ZNF69, NAB2, SYT5, SLC39A6, AP2B1, MPPED1, OCEL1, ZMYM3, RHOXF1, HACD3, FBXO31, KPNB1, ESRRB, SC5D, ZNF610, CD6, GAREM1, SPNS2, PHLDB3, PAFAH1B3, SPINT2, PLEKHA1, GALK2, TMED6, NEURL4, NRG4, BAIAP2, CACNA1F, EPN1, KRTAP5-9, SLC2A11, SV2B, MOCOS, NETO2, ANKEF1, CDT1, RNF113A, NDN, SHFL, ATP8A2, HLF, CALB2, TOMM40, ZNF689, SPIRE2, THAP10, TMPRSS9, SSTR2, TNFRSF13C, BICD1, NARS2, SNAP29, SHD, DKC1, CSNK1D, TUNAR, BMP2, RAB40B, ABCG4, NAPA, FGF14, ZNF592, CORO1C, TMEM97, ZNF74, MAP2K1, TMEM132A, ABHD8, HOMER2, GRK2, ARVCF, RGS6, MOAP1, GLTPD2, AP5S1, ADORA2A, HBE1, FASN, PALM, TTC19, HPRT1, PGBD4, HS3ST2, MAGED1, PIP4K2C, VAPB, POLR3F, SLC66A2, FAHD1, PRR19, RAE1, ITGA3, EFNA2, TMEM191C, HAS3, GABRA5, CACNA1I, NF1, ASB12, APLP2, RASGRF1, TTC9B, ZNF267, ZNF845, OXGR1, YPEL2, ZNF597, TXNDC11, GLB1L2, MAPK6, SLC16A8, CENPV, ANKRD24, FBXO21, RAB2B, SDR9C7, LTBP2, MAPK8IP2, FAM117A, FAABTP, KIRREL2, FAM156A, MGRN1, ADNP2, NNAT, KDM2B, ANKRD29, SPRED1, ZFYVE1, IGFBP6, PARVB, RHEBL1, CIPC
Column: elife-70779-fig8-data2.xlsx-Raw_enrichment_results-Unnamed_868
Caption: of the adjusted p-value of each term. See also Figure 8—source data 1 and **Figure 8—source data 2**  Enrichment results of the genes in the consensus module (colored ‘turquoise’)

Genes (239): RTN2, MEGF8, KCNS1, PTGIS, TEX30, IL17RA, CMIP, CFAP119, FHOD3, N4BP1, AKAP1, PABIR2, RIOX1, CSNK1D, ZNF213, TRIM9, VPS33A, DNM1L, CENPV, ZFP64, SMIM45, ARHGEF25, ARK2N, TMEM200C, CHTF8, TCF25, GABRA5, ZNF878, CCNP, MAP2K1, ARHGDIA, SLC7A4, ANKRD13D, SAMD14, PUS1, SLC12A6, EVPL, MISP, PLCB1, FAM168A, PRC1, VMA12, PTPRM, STAC2, PRR19, GRIA3, CITED1, USP11, ENO2, OCEL1, TMEM266, RANGRF, DEPDC5, NOB1, ALPK3, ZNF28, UBE2I, SVOP, TTC39C, TSLIG3B, NXPH3, ANGPTL6, BTBD1, ZDHHC22, MOAP1, UBR7, TANGO2, VAPB, SERP2, RASL11A, SNAP25, MINK1, DCAF4, CRB3, MAGED4B, PWWP3A, CHRNA7, FOXK2, B3GAT1, IRF2BPL, DDA1, RTL8C, PVALEF, EEF1A2, TUBA1B, RAB9B, CDK8, RPS6KA6, SPRED3, TP53TG3D, GIT1, TBCD, ABCD2, DENR, VWCE, PPP6R1, GCAT, SEC23B, UBASH3B, NONO, DBF4B, TERF2, SYNJ1, MPP1, RAB37, ZNF587B, DENND6B, RHOF, AREL1, PDZD9, ACSL4, ZNF219, TNK1, ACAD8, FGF9, CABIN1, UPB1, MYG1, PTRH2, FSD1, DLGAP4, TMEM132C, BCL2L10, SYT5, ABHD8, RHOT1, PRKCG, PHLPP2, HDAC5, MYBBP1A, HSD11B1L, RNF121, CD27, GNAS, LMO7, SLC35D4, ARMCX3, SPAG4, C2CD4C, RAE1, YBX2, SLITRK5, RBFA, ST8SIA2, KIF3B, LMTK3, MOCOS, PEG3, MPND, ZNF575, PLD6, RAP2A, SLC25A17, GNG7, NF2, MZT1, SP6, SPTBN2, GGNBP2, SNURF, LBHD1, RNF26, CD6, FAM24B, SORL1, AHNAK2, PRSS8, BCAT1, YPEL1, PDK2, BAIAP2L2, GABRG3, SEC23A, SCARF2, TENM4, PLPPR3, C14orf132, LRRC4B, USP25, PRRG3, ZC4H2, SYN3, SHANK3, SULT4A1, SYNGR3, ZSCAN5B, ZSWIM9, SENP8, SUMO3, COASY, IFT38, FGD1, TDP1, DTWD1, GALC, VSTM2L, ZNF410, NAB2, TMED3, PIF1, DACT1, DUSP3, SDR9C7, TRHDE, PANK2, LCTL, NUP50, CLPTM1, NOS1, CBARP, RSL1D1, FHIP1B, CCL3, MYADML2, ZNF528, ADNP2, MMD, NLK, TUBA8, SYN1, GLYR1, LRFN3, PPP1R3F, ANKEF1, USP31, RBM23, SLC32A1, KAT7, RHOXF1, ASXL3, MAST1, ADAMTS8, P2RX6, REX1BD, KLHDC4, NXPH4, MTMR4, CBFA2T3, NKPD1
Column: elife-70779-fig8-data2.xlsx-Raw_enrichment_results-Unnamed_869
Caption: of the adjusted p-value of each term. See also Figure 8—source data 1 and **Figure 8—source data 2**  Enrichment results of the genes in the consensus module (colored ‘turquoise’)

Genes (238): PRPS1, NAB2, SETBP1, GTPBP3, GALNT9, TASP1, KCNJ4, MYH10, SULT2B1, UPB1, PPP1R16B, GABRG3, POLR3E, FBXL19, PDE2A, TMEM132D, FAM156A, GLB1L2, DENR, IL11, UTP4, VWCE, TM6SF1, TMEM63C, MPP3, SV2B, ANKRD42, RFPL2, PSMC1, SBF1, NLRC3, UBR7, PTPRM, HIPK4, TRAPPC6B, MAPK1, HS6ST3, ABCB9, C17orf107, AAGAB, THOP1, BABAM1, UNC79, GNAS, EFNB2, CIPC, RYR1, GABRQ, IQSEC3, MADCAM1, SPATA7, FAM174B, EFNA2, MBTPS1, ACOT4, ZNF563, GGNBP2, LARGE1, ZNF263, ZNF667, PRMT5, RAB40B, C20orf203, SIRAL2, ADNP2, SLC35G6, ADAM11, CA4, MAGED2, OPCML, ACACA, STMN3, PPP6R1, C2CD4C, ZNF287, GSKIP, CCDC188, USP2, UBXN6, RMC1, ARMCX2, CABYR, DET1, MYCBP2, IFNAR1, PLPPR3, BCL7A, MLLT1, RTL5, ZC3H12B, JAG2, NOG, LRRC10B, SEPTIN3, EPB41L1, ATXN7L3B, IPO5, GNG2, VAPB, CALCOCO1, UBASH3B, ADARB1, FLT3, LAMP5, SYT3, PNPLA3, TMEM191C, DAAM1, YARS2, MTFMT, FAM117A, GRIN2D, PPP1CA, DGCR6, VAMP1, XIAP, HROB, NUDT10, PEAK1, ST13, VPS35, CHODL, PPM1E, PABPC1L2B, ERICH6B, FAM161B, QTGAL, PPP1R37, SARM1, NXPH4, C1GALT1C1, MPND, SUPT16H, CELF4, APC2, RAB12, LRRN4CL, PNPO, ZFYVE1, GALR2, ZNF534, GALR3, ACYP1, NTHL1, JHY, PIGT, NOB1, PARP6, RHBDL3, ZNF821, LPCAT4, OPA3, NOTUM, ALOX15, DDA1, CYP24A1, TUBB3, SLC27A2, RAB6A, EDN3, RAD23A, FHOD3, CORO6, KRAS, RBP5, PHLDB3, FADS6, SLC2A13, TSPOAP1, ACTR5, ITGA3, CBLN1, PRSS36, SACS, FBXL20, KSR2, CACNG8, UBE2L3, UBE3B, GRK3, CNFN, BAIAP3, ICAM5, C10orf88, BRSK1, NAGPA, HDX, PRPH, ISM1, ARHGDIA, ZNF749, BLOC1S3, AZU1, XRCC1, NDRG3, ZNF544, AARS1, XYLT2, NAA20, ZNF468, TUBB4A, RASGRP1, NOL4, FLCN, PAK3, CRTC1, CABP7, R3HDM2, LCTL, B4GALT5, KLF5, TMEM145, SYN1, FOXK2, RTL8C, EBP, CCKBR, SMIM10L2B, PLCXD1, GABRB3, ZNF778, CTU2, RNF24, WASF3, MLX, GNB5, ENTREP2, ALKBH6, SCG5, ARK2C, PEX26, TOP6BL, KLHL22, BRCC3, TNK1, GSPT1, MINAR1, EARS2
Column: elife-70779-fig8-data2.xlsx-Raw_enrichment_results-Unnamed_870
Caption: of the adjusted p-value of each term. See also Figure 8—source data 1 and **Figure 8—source data 2**  Enrichment results of the genes in the consensus module (colored ‘turquoise’)

Genes (236): CYTH2, JKAMP, UNKL, DNMT3B, TM7SF3, SYT12, GPR173, SAMM50, RPH3AL, FMN1, STK24, YPEL1, IL11, LSM12, MRM1, POLE, ERC1, IFFO1, MED9, GNAS, TBCD, ZSCAN2, PCSK1N, ANKRD29, AAGAB, DCAF12L2, ZFP3, THY1, TDP1, ZNF845, APBB1, APC2, SLC7A1, SYT7, MAFG, ZDHHC22, CDH24, TASP1, OSBPL8, AZU1, DCX, CLSTN3, ARHGEF17, BRSK1, NDUFAF5, ANKRD54, ZNF521, QPCTL, BSCL2, GTSE1, KIF5A, PSMD7, GPR12, PPME1, GJD2, RAB40A, C15orf61, ZNF711, TRPC5, NALF1, KCTD2, TIGD7, TMEM191B, GABRA5, ENTREP2, NLGN2, INHBE, SCEL, ST8SIA2, MEGF8, ZNF556, NUDT11, RFC5, UNC13A, HSDL1, NKPD1, SGSM1, SMIM10L2A, UNC79, MBOAT7, ARIH1, RIOX1, TMUB2, DHPS, TRIM72, SLC25A23, COL6A1, LRRK2, MAPRE2, ZNF512B, LMO7, IL34, CCDC157, DNAJC28, ESRRB, STX1B, DGCR2, DOK5, DBP, RAB12, PPM1F, KISS1R, PRR15L, EPN3, ULK1, SIAH3, ZNF28, SMIM10L2B, SPATA2, R3HDM2, HCN2, TXNDC16, PNMA3, HAS1, APPBP2, CCDC144A, ORC6, ARNT2, CDR2, LSM14B, ZGLP1, ABHD8, SHC2, FBXO33, PI4KA, SYN3, IRGQ, TCF20, REXO1, CPNE7, MYO5A, RNF43, LINGO1, DGKE, HNRNPL, DLG2, HEATR3, RCVRN, UBE2L3, PDK2, SNAP25, PABPC1L2B, NUDT14, RAB2B, NACC1, CAMTA2, TOP1, ST8SIA5, OTUB2, NIP7, DNAJB7, HOMER3, NXPH4, TIPE1, UBQLN2, HSPA8, CRTAM, XRCC1, GRIA3, SPTBN4, TOM1, PSTK, RETREG3, ACOT8, ASMTL, PNMA1, DLGAP4, C2CD4C, GLTPD2, PABPC1L2A, KAT7, PDCD7, JOSD1, ZFP28, PITPNM1, TADA2A, FSIP1, MAPK8IP2, CPAP, RNF157, DSN1, ARK2N, FTSJ1, VRK1, OXGR1, MESP1, ZNF628, C17orf75, GIT2, ASPHD2, LRRC28, PHLDB3, LRRC10B, PPP1R16B, NGB, SLC6A4, COQ6, EXOC3L2, VN1R1, ARK2C, PRNP, POLR2A, TNFSF9, ZNF529, B4GALNT1, CALM1, PKP2, NALF2, CBX5, ERVK3-1, SLX4, PKD1, RAC3, RALBP1, SPATS2, B3GNT4, RTN4R, RAB40B, TMLHE, CCDC62, NSMCE3, B3GAT1, PITPNM2, ALG1, ADCYAP1, ADRA1D, GABPB1, TRIM37, UBFD1, CFAP61, EFTUD2, NEUROD2, CBFA2T3, APP, VPS26B, SHISA9
Column: elife-70779-fig8-data2.xlsx-Raw_enrichment_results-Unnamed_871
Caption: of the adjusted p-value of each term. See also Figure 8—source data 1 and **Figure 8—source data 2**  Enrichment results of the genes in the consensus module (colored ‘turquoise’)

Genes (238): SLC2A3, RTL5, SLC35A2, NFE2L1, SLC16A2, CBARP, PUS1, LRFN5, MTMR4, NECAB3, OTUB2, CALB2, CLTCL1, CLUL1, ABCB9, HTR2C, SUCLA2, FAM174B, ZNF649, MESP2, GPR137C, SUGP2, RAB26, TRPC5, LSM14B, ZSWIM3, LYSMD2, PGBD4, MED16, ATP2A2, GDPD1, BBS4, PNMA6A, UNC119, CEMIP, IL11, VAPA, RALBP1, PGAM5, DAGLA, HPS4, ZIK1, DMWD, FANCA, DDX24, CERS3, TERF2, LIG4, CDK5R1, ACBD4, ZNF778, RAB9B, PNMA1, MINK1, PLD6, PABPC1L2A, GPR176, MARCHF9, SYTL2, IER2, SACK1D, ZNF174, GLG1, NGB, MADCAM1, FTCD, CLMP, C15orf61, P4HA3, DUS1L, HPX, CALM1, TRAP1, MED21, PIANP, WSB2, ADNP, ATP8A2, POLR2A, WIPF2, PDE1B, DCTN5, TBCD, HS3ST2, AKAP1, ZSCAN22, MCOLN1, NSMCE3, RASD2, FUT1, PRNP, RAI1, MAPK1, SRC, MEIS2, VPS33A, CERK, ADAMTS5, R3HDM2, CNFN, SBNO1, QTGAL, SHANK3, PORCN, ZNF222, SS18L1, MYCBP2, TOX3, SNAP29, RBFOX1, IQSEC3, ACY3, TTC39C, FBXW9, IRGQ, SLC9A6, METTL2A, KCNH3, LRFN1, SHROOM2, SCO1, L3MBTL2, SMARCA1, SAMD14, BLOC1S3, CACNA1G, LMTK3, INHBE, SEC14L6, GART, DSN1, SLC16A8, ITGA3, PIP4K2C, ST8SIA5, ATXN7L3, ZNF468, USP12, SPRY3, ZNF382, FAM168A, TUBG1, WNT5B, DUSP14, LRRC37B, SYT7, TAF4B, LIN52, HDHD2, APMAP, SEZ6L, DGCR6, JHY, HDIP1, GABRG3, SYT1, GNG3, CCDC106, ZNF410, ACACA, ARPP19, HACD3, ZNF57, ARK2C, RAP2A, CLCN7, FDX2, TTC7B, MOCOS, ZNF668, TM9SF2, THYN1, ZNF280B, GOLGA8H, PIGS, MARK4, ZFP3, LARGE1, SLC23A2, SLC5A2, GRIK4, ARMC7, GTPBP3, SMIM10L2A, PTPRS, MYADM, FGF22, DCAF12L2, NUP88, LPIN2, RTL6, MAP2K5, PARN, ISM1, MAGED4B, GRK2, ZNF74, AHSA1, ZNF470, LENG9, CNTN1, RTN1, LONP1, ADAD2, G6PC3, NPTXR, BCL11B, SENP3, SLC7A8, KLF16, VPS53, PLK5, RAE1, OBI1, MAP1S, ZNF592, DNAJA4, KIF21A, CRB3, NOTUM, SAMD10, PRPSAP1, SRSF6, CRIP2, TSPYL2, TOX4, MARS1, SPIN3, ZNF575, NDUFAF5, IRF2BPL, ZNF628, RRP7A, CHST15, DIAPH2, FLRT3, LTBP4, UBL3
Column: elife-70779-fig8-data2.xlsx-Raw_enrichment_results-Unnamed_872
Caption: of the adjusted p-value of each term. See also Figure 8—source data 1 and **Figure 8—source data 2**  Enrichment results of the genes in the consensus module (colored ‘turquoise’)

Genes (236): TOP1, DDX24, ST8SIA5, RAC3, ADPRM, CRABP1, NUMBL, PPP1R3E, TOM1L2, PPP1R1A, DAGLA, ZNF774, NUP50, TIMM50, GALNT9, HRH3, NLRP2, PRSS36, CHP2, R3HDM4, ANKRD13D, MAPK8IP3, KCTD1, LHB, XRCC1, SMG8, RASL11A, HCN2, BCR, UBE2S, FEN1, CCDC106, BMAL2, C17orf107, PITPNB, HDHD2, MAP1LC3A, TMEM35A, PACSIN2, PPHLN1, GEMIN4, ADCY9, SLC12A6, RUSF1, DDX55, PDE4A, TBC1D22A, RSPH14, ZNF567, RUNDC3A, IL17RA, SPIN2B, ME3, SPHK2, BAIAP2L2, TFE3, HEXIM1, OAT, GID8, PRKCG, PGM2L1, FAM222B, TLK2, ZNF77, RAB22A, TINCR, RPAIN, MARS1, CORO2B, NEXMIF, MAP2K5, PHLPP2, TUBG2, CDS2, NDFIP2, RANGAP1, TLNRD1, TBC1D3L, RHBDL3, JPT1, CACNA1A, HDAC5, GNAZ, ZNRF1, EIF2AK4, SMIM17, TOM1, IPO5, INHBC, SIX4, SYNDIG1L, CHRNA7, EPN1, TEDC1, SMARCA1, CAMSAP3, CSNK1G2, METTL22, BTBD2, ZNF410, CTIF, KATNAL1, MACROD2, CYP27B1, ZNF335, PHLDB3, SS18L1, NUP88, UBE2Z, EFNA2, MEAK7, ATP9A, MAP2K1, CITED1, SLC9A6, PNMA6F, AKAIN1, TRIM3, CPNE7, GRAMD1B, L3MBTL1, NETO2, PRPF40B, PNMA8C, NAPG, ANKLE2, CDC6, KCNN1, ENTREP2, CA10, RNF128, CIPC, FLOT2, SPIRE2, PSPN, TAOK3, RPGRIP1L, RNF6, VAPA, ALKBH1, MARK4, POLR3F, DOP1B, HSPA8, ZFY, SCARF2, ACAD8, FOXRED2, PPFIA2, CYP46A1, FOXJ2, TUBB4A, NPIPA2, ZNF223, TTC7B, ZNF551, PDK2, SEPTIN5, SOCS7, FASN, KIF5A, TNPO2, ARMC6, PPP4R4, ZNF845, TBCEL, DGCR2, TMOD2, ANAPC7, NUDT15, USP31, MN1, RTN2, SLC2A13, ACR, FBXL14, REM2, UBE2O, TASP1, ZNF615, MSL3, CBX6, CASKIN1, GNPNAT1, ZNF584, TMED8, RAB6A, OCRL, ERC1, ASB7, MISP, LRRC28, EXOSC6, IQSEC2, EBP, FGF13, ENTPD6, MYZAP, HTR2C, BLCAP, IRS2, RPS6KA5, LPIN2, FLCN, SENP3, PPP1R9B, ZNF597, KLHL13, FAM156A, HCN4, UNC13A, OBI1, YPEL2, ASIC2, FANCM, EIF4ENIF1, RNF43, SLC7A4, PTMS, GRIK1, CABYR, FXR2, DENR, LYPD5, RLIM, OPRL1, SBNO1, FHOD3, TTC9C, ALPK3, FAM161B, SPRED1, ZNF821, GAL, PCCA, ARHGEF25
Column: elife-70779-fig8-data2.xlsx-Raw_enrichment_results-Unnamed_873
Caption: of the adjusted p-value of each term. See also Figure 8—source data 1 and **Figure 8—source data 2**  Enrichment results of the genes in the consensus module (colored ‘turquoise’)

Genes (236): UBE2L5, BTBD2, NSMCE3, ZNF829, PSMD7, MAP2K4, DBP, KLHL42, PNMA8B, TOX2, PRR36, PPP1CA, SETBP1, AARS1, ABCB9, ZNF835, DYM, PABPC1L2A, SLC12A6, ATP23, SEPTIN5, AKAIN1, TBC1D25, TRMT6, PPP4R4, SLC22A17, PIP4K2C, RASL10B, OPA3, HRH3, MEX3B, DESI1, NNAT, TESMIN, GINS1, XYLT2, POLD3, IFT38, SEC23B, TSLIG3B, RPS6KA5, PI4KA, ASB16, SKOR1, LTBP2, CTIF, CCDC92, WNT5B, KNSTRN, FAM90A1, CABLES2, NAALAD2, PRKCB, INHBE, WNK3, TIAM1, SPATA2L, SIRAL2, NDFIP2, COQ6, CCDC106, ARMCX1, ZNF267, SCG5, TM9SF2, ATP2B3, FTO, PCSK2, SCN3B, EPN1, EEF1A2, CCR10, EARS2, LPCAT4, ZNF331, CYGB, KRT17, TNFSF9, SLITRK1, MAST3, NOMO1, LEO1, RTBDN, ABAT, ZSWIM4, USP10, GPR173, ZNF285, CHGB, PITPNM3, GLOD4, DUS1L, CHRNA5, WDR44, ZDHHC22, GPR162, GNAZ, LCTL, GPN3, TTLL12, VAPA, DET1, SLC38A6, LRTM2, NPTN, TMEM223, TM2D3, CLTC, TAFA5, PITPNB, CDKN2D, SOCS7, ESYT1, KLHL13, SLC12A5, INCENP, RASD2, UNC45A, BMP4, ASMTL, EPB41L3, DDX55, FMNL1, CBX7, ZNF575, PTPRT, TUNAR, SEL1L, SAFB, CYB561, FAIM2, TMEM200C, FXR2, YWHAH, CORO7, OCRL, CLMP, ZSCAN5B, MTMR4, RAI1, TLE6, TECTA, FLT3, LYSMD4, CHAF1B, GID4, FNDC3A, NAPG, LOC102724594, KREMEN1, ZFP64, SAMD15, GNAS, FLOT2, ITFG1, C19orf73, TRIM72, LIPG, MAP1S, TCF25, CAMTA2, POLRMT, ARFIP2, FAM171A2, EML1, SHBG, SUDS3, ADORA2A, TOM1L1, LDOC1, HDHD2, APC2, RPAIN, CSNK1D, C17orf75, DHRS13, FAM161B, SLC6A15, PRICKLE1, XPNPEP2, FRMPD3, NALCN, CDH2, MACROD2, CCDC120, MDGA2, ZNF132, LENG9, GLB1L3, POLE, SLC25A41, PVALB, BCR, NIPA2, PIP4K2B, GDPD1, ASB12, PPME1, ARVCF, JSRP1, PRPS2, ZFP1, PRMT5, ZNF534, IRGQ, POLR1G, MPHOSPH8, LRRK2, ALDH1A2, DIAPH2, EID2B, GPR68, KISS1R, ZNF587B, YJEFN3, TMEM184B, FGF22, UBE2L3, FEN1, RDH13, MLST8, SYNGR3, PLPPR3, ZNF45, EGLN2, PHOSPHO1, MAGEE1, GGT7, NKX1-2, ARHGEF7, CHMP1B, SAMD14, TAF4B, CDK8, GGA3, TMEM121B
Column: elife-70779-fig8-data2.xlsx-Raw_enrichment_results-Unnamed_874
Caption: of the adjusted p-value of each term. See also Figure 8—source data 1 and **Figure 8—source data 2**  Enrichment results of the genes in the consensus module (colored ‘turquoise’)

Genes (235): AP1G2, WASF3, GNAL, CILP2, EPOP, GRAMD1B, DNAJA3, ZNF468, ABRAXAS2, RFPL2, CABIN1, FASN, MEIOC, SLITRK5, FGF22, PGAM5, TEX29, RACGAP1, LONP1, VSTM2L, KCTD1, MAGEC3, KCNJ4, LASP1, TSPYL2, SRSF6, ARSF, TMEM185A, CHRNA7, RORA, DEGS2, SEZ6, INCENP, MAPK1, AP1S2, UPB1, GDAP1L1, GNG7, CA4, MRM3, EPS8L1, ZNF585A, STMN3, JMJD6, ARHGAP28, PGP, CDC50B, GJD2, FBXO31, GPR68, LYPD5, TBC1D10C, RRN3, PUS7L, PITPNM3, TGFBR3L, KIF23, GSS, DHX40, UTP14A, NTHL1, TMPRSS9, KREMEN1, ARK2N, PTPRM, VAC14, PYDC1, NAPG, PEG3, PTHLH, ZCCHC12, SSTR3, ZSCAN5A, EFNB3, PRKCG, PALM3, DHRS13, VAT1L, CYP24A1, GLB1L2, RUNDC3A, AAGAB, KPNA3, PCCA, DRG2, ACYP1, SMG8, MYO5B, CDH24, COX11, M6PR, FLRT2, HSPH1, TM2D3, P4HA3, CRB3, MC1R, SLITRK1, PIK3R2, GTSE1, MAPK6, DGCR6, AZU1, CACNA1F, CA11, CCL3, SLC16A7, P3H3, EPN1, MAGED2, MPPE1, MTUS2, CARM1, NUDT4, PNCK, DNAAF2, RAD23A, ZSCAN5B, TUBGCP5, IGHMBP2, CHRNA3, ZNF814, TIMM10B, MPPED1, QPCTL, ZNRF1, KCNB1, HUNK, TLE5, FGF14, PHKB, SYNGR1, GLG1, CHORDC1, WDR74, ANKEF1, SC5D, ARMCX3, BFSP1, SNAP29, CCDC92, BCR, FOXRED2, ARVCF, EFL1, BAHD1, ALG12, ACE, USP7, NXPH3, TUNAR, ZNF180, NRIP1, HAP1, UBFD1, ATP1A3, B4GALT6, RCCD1, PRPS1, CHD3, CHRDL2, ZC4H2, FOSB, GID8, POLR2E, B4GALNT1, CACNA1C, TOM1L2, CALM3, SLC12A6, ARHGDIG, PCDH19, PITPNM2, CES5A, EPB41L3, LPCAT4, PSMD11, REXO1, FANCA, PGK1, PCSK2, KIF5A, AHSA1, ZKSCAN2, EVPL, ZNF324, KIAA0753, FOXK2, MESP1, ARHGAP44, EDN3, FAM216A, MCTS2, SRRM4, DYRK1B, PPFIA3, RASGRP1, ZFP3, WDR13, CTIF, NGB, INTS5, TP53TG3D, FBXL14, LIPG, NAA20, RNF41, EPN3, PALM, CDKN3, SIM2, ZNF74, NLRP2, INSL3, LIN52, NLRC3, C14orf132, PPP1R9B, SREBF2, CORO2B, TRMT6, COQ6, CCDC88C, XRCC1, CAMSAP3, NAP1L2, PSPC1, ZNF223, ARHGEF25, CNTN1, CNTNAP1, CD276, RASL10A, MAP3K14, SIAE
Column: elife-70779-fig8-data2.xlsx-Raw_enrichment_results-Unnamed_875
Caption: of the adjusted p-value of each term. See also Figure 8—source data 1 and **Figure 8—source data 2**  Enrichment results of the genes in the consensus module (colored ‘turquoise’)

Genes (233): ACLY, SLITRK5, ZNF843, ARMCX1, CLTC, DCT, PGM2L1, SORL1, ANKLE2, TEX30, MARCHF9, LTBP2, PJA1, ARHGAP36, SLC25A14, SCARF2, PPP1R12C, VSTM5, GNB3, TMEM117, LSM14B, SNAPC2, ZSCAN1, PRICKLE1, LOC122526780, GCH1, LBHD1, MYO5B, DCTN5, FAM171A2, RNPS1, LRRC49, ARHGDIG, ELFN2, GJD2, BCL2L10, SYN3, PANX2, MTHFD1, TIMM22, CRHR1, MBD1, TTI1, NPIPA5, BFSP1, RASGRF1, YIPF2, NUP88, CSNK1D, SLC17A7, SCN3B, PBX4, DIRAS1, ZNF235, SEC23B, MIS18A, MTRFR, WARS1, TMEM185A, HLF, PIP4K2C, SEZ6, P2RX6, JPH3, RIMS4, HLCS, SPOP, RASL10A, CCDC91, IER2, DCC, LRRC37B, DMWD, ESRRB, CCDC88C, FSIP1, GGNBP2, TNFRSF13C, PIM2, C14orf132, IQSEC2, DRICH1, VPS35, GNA11, GDPD1, GNG7, CALB2, CHRNA4, PDZD4, CACNA1G, PGRMC1, OPA3, PIP4K2B, PNPLA5, CD99L2, MFSD11, TPX2, KCNN1, LPCAT4, HAPSTR1, PKD1, SOX1, PRC1, CFAP61, SLC7A1, TOMM40, MISP, GPR12, AP1B1, SLX4, RTN4R, KLHDC2, DACT3, MRPL42, ZFP1, B3GAT1, FKBP4, CHRM1, PLXDC1, CPEB1, LIN52, GSKIP, TLN2, XYLT2, ASIC1, TUBB3, ZNRF1, TMEM200C, GNAO1, ELAC2, RAE1, ZNF215, ANKRD52, HS3ST4, GNAZ, SGSM1, N4BP1, TRIP11, RAB40B, MED16, PDE4C, MPPE1, DLEU7, STS, TPCN2, MGRN1, SCG5, GAREM1, NDN, SCARB1, B3GLCT, FUT1, MTCL1, GALR2, PSMC4, CHMP1B, CDIN1, ALOX12B, ZDHHC15, CERK, ARMCX2, XRRA1, KCNAB3, ZNF222, AFG3L2, REPS2, SLC7A8, FGF14, KCNH6, VAT1, RAB3A, ARK2C, L3MBTL1, CBARP, DGCR2, ADAM11, MBOAT7, SEL1L, TMED8, INTS5, ZNF845, FGF9, ZSCAN5A, ACSL4, GALC, SPIRE2, MESP2, KIAA0753, CDH2, PGAP6, GRIK5, ZBTB45, RPS6KA6, MMP21, PPP1R3F, JOSD1, TAFA2, C15orf61, NRGN, ZNF749, TRO, JPH4, DYM, PRKACA, GABARAPL1, USP25, SYT5, LRTM2, ZNF582, APPBP2, KLF16, TGFBR3L, MGAT3, PITPNM1, LRRN4, IRGQ, PPTC7, CCDC32, MMP24, CDYL2, TASP1, PTGIS, DNAJC5, CDK5R1, MLLT1, TUBB4A, ALKBH5, STOML1, RAB12, CIT, GID4, PALM, ZNF875
Column: elife-70779-fig8-data2.xlsx-Raw_enrichment_results-Unnamed_876
Caption: of the adjusted p-value of each term. See also Figure 8—source data 1 and **Figure 8—source data 2**  Enrichment results of the genes in the consensus module (colored ‘turquoise’)

Genes (229): CHP2, FGD1, F7, RNASEH2B, B4GALT6, TBC1D22A, ST8SIA5, YPEL2, XKR7, CPAP, ZNF574, CD99L2, GIT1, MBD1, PKNOX2, POLD3, NDUFAF5, MMD, CENPN, CACNA1A, LOC122526780, URB1, IRF2BPL, FLRT2, MC1R, SIAE, CS, ABCA3, GABRA3, CDIN1, PTPRM, NKRF, KCNH4, SV2B, CLPTM1, CBLN1, SCARB1, TCEA2, SBNO1, LRRC37A, AP3B2, GLCE, SS18L1, ZNF711, TNFSF9, FITM2, ZCCHC3, BICDL1, GNB5, NELL2, CACNA1C, DEF8, PPP1R3E, BRI3BP, ANO1, COX10, QPCTL, CEP76, PDXP, ITGA3, KCNQ2, MAGEH1, YWHAB, VN1R1, CSNK1G2, THOP1, PLPPR3, RTN3, NALF2, RPUSD2, MGAT5B, IQSEC3, DRG2, RHOT1, SMARCD1, PPM1H, MED31, MPPE1, RUSF1, SLC32A1, PDE4C, PPP6R1, CELF5, GLYR1, TMEM132E, USP12, ZNF774, SSBP4, NEU3, VRK1, EIF2S3B, EFNB2, ZNF470, AREL1, MAP2K5, DYRK1A, UROS, MEIOC, KCNN4, KCND1, LIPG, ZBTB25, GRK3, DZIP1, ZNF667, CTXN1, BEX5, NLRP2, RPAIN, SLC25A41, SYT5, ZFP1, ANKRD34C, LBHD1, RAB11FIP3, AFG3L2, SLC7A4, ZNF546, PRMT1, GSG1L, SAMD15, ACY3, LARGE1, ADCY9, SNAPC2, PNMA8C, EFNA2, CRK, BCAS3, ALOXE3, ZFP28, CUX2, MBD2, RAB26, ZSCAN18, TMTC1, PTRH2, PNPLA3, FRY, GPR176, PUS7L, RAI2, PMEPA1, UQCC1, USP5, GJD2, MIEF1, RNF157, SYNDIG1L, ZNF233, CLTCL1, TPTE2, NEFH, UBASH3B, ZNF223, ZNF74, SEC23B, DHRS11, ISLR2, RAB3A, B4GALT5, AMFR, SGSM1, DNAL4, ADGRL1, LRRN4CL, ZNF821, FOXK2, ASXL3, CDT1, NTN4, LASP1, ADAMTS5, APMAP, VCPKMT, MIEF2, L1CAM, THAP10, SNURF, LGMN, TPM1, PAK3, DCT, CCDC47, DENND6B, GRIN2A, ARMCX3, GSKIP, INSM1, RALBP1, METTL1, ORC6, VAT1L, NMT1, STRN4, MAGED4B, TBCD, PGAP6, MAGEE1, MYADM, DHDH, ZNF14, ITFG2, CARMIL3, MPP3, SLC12A6, R3HDM4, UBL3, WDR25, STAC2, BMP2, KLHL22, SHROOM2, TIMM29, ARHGAP36, SPRED1, COX11, EPN3, SMIM45, BCR, ZNF569, NIPSNAP1, TUB, WDHD1, B4GALNT1, BMERB1, SPATA7, PANX1, STK26
Column: elife-70779-fig8-data2.xlsx-Raw_enrichment_results-Unnamed_877
Caption: of the adjusted p-value of each term. See also Figure 8—source data 1 and **Figure 8—source data 2**  Enrichment results of the genes in the consensus module (colored ‘turquoise’)

Genes (231): SSBP4, THOC5, MYO5A, MFSD12, STT3A, LETMD1, TLK2, TMX4, BEX1, NPTXR, ABCC1, SCML2, ATP6V0A1, NF2, TOMM40, FBXL20, ADPRHL1, SYNJ1, EEF1A2, TOMM34, APPBP2, ADAM12, RAB12, CDYL2, VAPA, ZNF470, MARCHF9, CTXN1, BRI3BP, CHGA, DDX55, HRH3, MAGED2, TRPC5, LTBP2, PDE4C, BTBD2, RNPS1, KL, PPP1R9B, ADAM11, DLG4, ZNF554, MED16, LYPD5, ATP8A2, ALKBH5, ZNF628, ZFTA, RDH13, GPR83, NAPB, MINAR1, SLC16A7, SLC24A3, BRAP, SLC38A1, TMEM191C, CDIN1, BCL11B, KCNJ6, SBF1, BRSK1, DHX40, CHRDL2, GABRB3, PNMA8B, TVP23B, HS3ST3B1, AFG3L2, PNMA6A, SEZ6L, RILP, KISS1R, PITPNM3, SMARCA4, AZU1, LIPG, BSCL2, FLRT3, GABRQ, NALF1, DGKE, INTS6, DMWD, ZNF329, UNC45A, ADAT1, KATNAL1, SLC22A17, RIC3, CCNF, GRK3, ENTPD6, EIF3L, PRR4, TM9SF4, PSMD7, KIF23, RAB40B, FKBP4, NAGPA, B4GALNT1, ZNF780B, HEATR3, SERINC3, ELL, TUBB3, PI4KA, GAREM1, SPRYD4, PRKCG, MOAP1, CDKL1, NPAS1, SPATA7, PIGQ, MPHOSPH8, GDI1, HLF, CORO7, NRIP2, AMDHD1, LPCAT4, LIN7B, AKAP5, GH1, ZNF180, ST8SIA2, ZNF570, HOMER2, SEH1L, ACBD4, BCAS4, SKOR1, TAFA5, VPS35, MYO5B, HDIP1, ERC1, RBM12, APC2, ST8SIA3, MSL3, ZNF714, RAB35, ADAMTS10, UBQLN2, MEIS2, NOL4, ACTR5, FAM156A, NONO, SLC25A23, LRRN4CL, RWDD2B, TSLIG3B, CAPRIN2, MPP2, DACT1, NRGN, SLC1A6, C17orf100, TMEM117, TTC8, ZNF830, SEPTIN6, RAD51, DUSP14, VAMP2, ZSWIM4, AHSA1, PLXDC1, CIPC, ENO2, ARL2BP, PGK1, BEGAIN, AACS, HES7, TRMT2B, VRK1, CMIP, PGS1, RAB40C, UBE2O, EIF2AK4, MBD2, CRTAM, DZIP1, GPC3, NR2E3, ARL17A, ACYP1, ZNF549, SBK1, MBNL2, ADCYAP1, CPT1C, DEDD2, LOC102724594, NOG, RASL11A, CABIN1, GRIPAP1, IPO4, SCARF2, GALR3, GEMIN7, SMIM17, PSMD11, PVALB, DPY19L2, ATF7IP2, CACNA1G, ZNF835, CBFA2T3, TPBGL, GAL, VAPB, SHANK2, GNB1L, TCF20, MCOLN1, CYP1A1, CORO6, PARVB, ZKSCAN2, CACNA1I, CA12, NRSN2
Column: elife-70779-fig8-data2.xlsx-Raw_enrichment_results-Unnamed_878
Caption: of the adjusted p-value of each term. See also Figure 8—source data 1 and **Figure 8—source data 2**  Enrichment results of the genes in the consensus module (colored ‘turquoise’)

Genes (232): GCHFR, UPF3B, ATL1, PPP1R37, CYP27B1, MMD, JMJD6, PKIG, MANSC1, RRP7A, TEDC2, SKA3, RNF6, MN1, CCDC106, CRB3, CYP46A1, PPP1R12C, INSYN2A, CALM3, ASIC2, AMIGO2, AGAP2, ESCO1, DEF8, PPP1R16B, AP1G2, PFAS, LIG4, NEDD4L, PGAP3, IKBKG, LSM12, C19orf73, USP51, ZNF778, ZNF304, AP3D1, HTR2C, UBE2L3, RNMT, XYLT2, SNAP29, BCL11B, CEMIP, MAB21L1, ATP2B3, PKNOX2, RAP2A, ABCA3, SSBP4, HEXIM1, TTC9C, CCDC92, KIAA0753, RPA1, GINS1, LMO1, ARPP19, MLX, LPIN2, TSPYL2, MAPRE2, GLS2, RPGRIP1L, ADSL, MYPOP, BCAS3, SPINDOC, DENND5B, PYGB, HS6ST3, TESMIN, LNX2, ARMCX1, ITFG2, FAM174B, ZNF222, ZNF286A, BSCL2, KATNB1, ATF5, PHF20, GID8, TMEM272, RBM11, R3HDM4, CACNB1, KLHL22, NF1, ELK3, GATC, PCSK2, DTX1, YBX2, PLK5, STMN3, LMAN1L, GABRA5, TIAM1, DLK1, MIEF2, HERC1, TMEM184B, ZNF559-ZNF177, DNAJC28, SPRED1, NSF, DCUN1D2, ZNF780A, CDIP1, MEIS3, VAT1L, TRAPPC2, RHNO1, ZDHHC22, MBOAT7, CDKL5, KRTAP5-7, CBX6, MEIS2, ZNF556, NR2E3, RALBP1, ADNP, MYO5B, ST8SIA3, TMEM255A, APOOL, PEG3, CA10, GCAT, ZNF493, ASPHD2, TIMP2, CBARP, RCCD1, SPTB, TFE3, ORC6, TEKT5, RAB40C, NAA20, ALG1, GJD2, RTL10, ASXL3, AREL1, PSMC1, JHY, GMPR2, GNAL, CLTC, TDP1, UBE2L5, EIF3L, PIWIL4, PVR, TBCD, SENP8, BTBD1, SHANK3, DISP2, PIP5K1C, SPC24, PRR36, NETO2, TRIB3, IL11, MBD1, KLHL35, ZNRF1, DAAM1, TBC1D3L, KICS2, HPRT1, SULT1A2, HYLS1, MOAP1, PLCB1, ARMCX5, RGS9, UNC79, DBNDD1, ESRRB, REX1BD, ZNF134, C20orf203, AKAP1, TANC2, EFTUD2, PCP4, CENPN, NF2, NAPG, ALKBH1, NECAB2, TMEM132C, ELL, ZNF57, TCEAL1, RASGRP1, TAFA2, RAD51D, CLPTM1, RHBDL1, RTL6, CABP7, SPIN3, DGKE, MED16, ADAMTS10, PIGT, ALG12, NELL2, GNAS, AKAP8, SACK1G, ZNF584, NOMO3, WNT5B, GSK3A, SLC2A14, SEZ6L, RTL5, SBK1, CSRNP2, PNMA3, AACS, ADORA2A, SEH1L, XRRA1
Column: elife-70779-fig8-data2.xlsx-Raw_enrichment_results-Unnamed_879
Caption: of the adjusted p-value of each term. See also Figure 8—source data 1 and **Figure 8—source data 2**  Enrichment results of the genes in the consensus module (colored ‘turquoise’)

Paper: PMC9005191 (part 83 of 167)
